Paper: PMC9756005
Gene lists read by software from the paper's tables and supplementary files (Rummagene). Names were converted to human gene symbols, whatever the organism studied; row order is not kept.

Column: main.pdf-1-Event
Genes (7): C4A C7 C5 RLN2 C3 C2 C6

Column: main.pdf-8-Unnamed_0
Genes (6): C2 C3 C6 C7 C4A C5
